Source: Rummagene, which extracts columns of genes from supplementary tables. Genes are given as human symbols even where the study used another organism, and not in the table's order.

Genes (997): ABHD2 ABRAXAS2 ACSL4 ACVR1 ACVR2B ADAM10 ADAM22 ADAMTS6 ADD3 ADNP2 AFF1 AFF2 AFF4 AGFG1 AGFG2 AGO4 AGPAT3 AHCYL1 AHCYL2 AKIRIN1 ALG9 ALKBH5 AMMECR1 ANGEL1 ANGPTL1 ANK2 ANKH ANKRD12 ANKRD13A ANKRD28 ANKRD50 ANO5 ANOS1 ANP32A ANTXR2 AP1S3 AP4E1 APOOL ARF6 ARFGEF3 ARHGAP5 ARID1A ARIH1 ARL1 ARL6IP6 ARL8B ARMC8 ARPC1A ARPP19 ARPP21 ARRDC3 ARSB ASAP1 ASAP2 ASCC3 ASCL1 ASIC1 ATL3 ATP13A3 ATP2A2 ATP2B1 ATP2C1 ATP6V1G1 ATP7A ATP8A1 ATP8B1 ATRX ATXN7L3B AXIN2 AZIN1 BACE1 BACH1 BACH2 BAG4 BAIAP3 BAZ2A BAZ2B BBS10 BBX BCAM BCAT1 BCL11B BCL2L2 BCL6 BCOR BEND4 BICDL1 BIRC6 BLTP3A BMPR2 BNC2 BNIP2 BNIP3L BOD1L1 BOK BPNT2 BPTF BRCA1 BRWD1 BTF3L4 BZW1 C18orf21 C1QTNF3 C21orf91 C5orf24 CAAP1 CAB39L CACNB2 CACNB4 CADM2 CALCR CALM1 CALM2 CAMK2G CAMK2N1 CAMSAP2 CAPN3 CARM1 CASK CAST CAV1 CBL CBX5 CCDC178 CCDC50 CCDC6 CCDC68 CCN2 CCNG1 CCPG1 CCSER2 CCT8 CD300E CD40LG CDC123 CDC42 CDCP1 CDH2 CDH3 CDK12 CDK5R1 CDK6 CDON CDR2 CDV3 CELF2 CELF3 CEP350 CEP76 CEP85L CERT1 CFL2 CGGBP1 CHD4 CHD9 CHFR CHGB CHIC1 CHL1 CLCN5 CLDND1 CLIC4 CLIP1 CLPX CMTM4 CNOT4 CNOT6L CNOT7 COL17A1 COL19A1 COL4A1 COL6A3 COPS2 COXFA4 CPA3 CPD CPEB2 CPEB3 CPEB4 CPLX2 CPSF2 CPSF6 CREB1 CREB5 CREBL2 CREBZF CRIM1 CRIPT CRISPLD1 CSF1 CSMD1 CSNK1G3 CSNK2A1 CTDSPL2 CTNND1 CTPS2 CTTNBP2 CUX2 CXCL1 CXCL2 CYCS DACH1 DAG1 DAGLA DBT DCLK1 DCLRE1A DCX DDHD1 DDX54 DDX6 DEK DENND1B DENND6A DESI2 DGKI DHX15 DHX32 DHX40 DHX57 DIP2C DIPK1A DLG2 DLGAP4 DMD DMRTA1 DNAJB14 DNAJB5 DNMT3B DOCK3 DPYSL2 DSC1 DUSP19 DYNC1I1 DYNC2LI1 DYRK1A E2F3 EBF3 EDARADD EFNA5 EFR3A EGLN1 ELAPOR1 ELAPOR2 ELAVL2 ELK4 ELOVL4 ELOVL5 ELOVL6 ENAH ENY2 EOGT EPHA3 EPHA4 EPN2 EPS8 ERBB4 ERO1A ESRRG ETNK1 EVC EXOC5 EYA1 FAM120C FAM13C FAM53C FAM91A1 FANCI FAR1 FBN1 FBXL2 FBXO21 FBXO28 FBXO33 FBXO8 FEZF2 FGD6 FGFR1 FGFR2 FHIP2A FKBP7 FN1 FNBP1L FNDC3A FNDC4 FOXC1 FOXK1 FOXN3 FOXP1 FOXP2 FOXRED2 FRMPD4 FRS2 FUT3 FUT6 FXR1 FYN FZD3 G3BP1 G3BP2 GABPA GABRB3 GABRG2 GALNT1 GANAB GAREM1 GATAD2B GATM GBP1 GCM2 GCSAM GDNF GIGYF2 GJC1 GLRB GNAI2 GNG2 GNL3L GOLGA4 GPC6 GPD2 GPM6A GPR3 GPRASP3 GPRC5A GRIA3 GRIN2A GRIN2D GRK2 GRSF1 GSK3B GSPT1 H1-0 HAGHL HAS2 HAS3 HAUS3 HCCS HCN1 HDAC4 HDDC2 HECTD2 HELZ HIPK3 HIVEP2 HMGB1 HMGB3 HMGCLL1 HNRNPA2B1 HNRNPA3 HNRNPC HNRNPDL HNRNPF HNRNPR HNRNPU HOOK3 HOXC11 HPSE2 HS2ST1 HSPA4L HSPA9 HSPG2 HTR1D HTR2C HYCC1 HYCC2 IARS2 ICE1 ID4 IDE IFNGR2 IGF1R IGF2 IGF2BP2 IKZF2 IL10 IL21R IL33 IL6ST INHBB INO80D INSM1 IRF2BP2 IRS2 ITGAV ITGB1 ITGB8 ITPK1 JADE1 JADE3 JAG1 JAM2 JAZF1 JCAD KAT6A KATNAL1 KATNAL2 KCNE4 KCNJ2 KCNMA1 KCTD8 KDM5A KDM5C KDM7A KHNYN KIAA0232 KIF1B KIF2A KIF5C KIN KLB KLF11 KLF12 KLF4 KLF9 KLHL20 KLHL28 KLHL42 KLHL7 KLHL9 KMT2A KMT2C KPNA3 KRAS KTN1 L2HGDH LAPTM4A LARP1 LARP4 LCOR LCORL LDB2 LEP LIFR LIN9 LMO3 LONRF1 LPP LRP12 LRP6 LRRC7 LSM14A LYSMD3 MAB21L2 MACIR MAFB MAFG MAML2 MAP1B MAP2 MAP3K12 MAP3K2 MAP4 MAPK1 MAPK1IP1L MAPKAPK3 MATR3 MBNL1 MBNL2 MBNL3 MCFD2 MDFIC MDH2 MEAF6 MECOM MECP2 MED1 MED13 MED21 MEF2A MEF2C MEGF11 MEGF9 MEIS2 MET METAP2 MEX3C MFAP3 MFAP3L MINAR1 MKLN1 MKRN1 MLLT10 MMD MMP16 MOB1B MOB3B MPP7 MRPL18 MRTFB MSANTD2 MSL2 MSR1 MTCH1 MTDH MTF1 MTF2 MTFR1 MTMR4 MTPN MTSS1 MXD1 MYCL MYCT1 MYEF2 MYO5A MYO6 MYT1 NAA50 NAP1L1 NARS1 NAV2 NBL1 NCAM1 NCDN NCOA1 NCOA2 NCOA7 NDFIP1 NDP NEBL NEK9 NEMF NET1 NEUROG2 NEXMIF NF1 NFASC NFAT5 NFATC2IP NFIA NFIB NFIX NIPA1 NIPA2 NIPBL NIT1 NKAPD1 NKD1 NLGN1 NLK NNAT NOL4L NPAS3 NPM1 NPR3 NPTN NR2F2 NR3C1 NR3C2 NR4A3 NREP NRF1 NRG1 NRP2 NRXN1 NTM NTRK2 NUAK1 NUDT16 NUDT3 NUFIP2 NUP153 NXPH1 NYAP2 ODF2L ODR4 OGA OPCML OPN4 OSBPL11 OSBPL3 OTP OTULIN OXR1 PABPN1 PAIP2B PAK2 PAK5 PALLD PAM PAN3 PAPOLA PAPOLG PARP16 PCDH10 PCDH18 PCDH8 PCDH9 PCDHA4 PCGF3 PCM1 PCMTD1 PCNX1 PCSK1 PDCD10 PDCD4 PDE5A PDGFD PDPK1 PDS5A PDS5B PEAK1 PGAP1 PGRMC2 PHACTR2 PHF20 PHF6 PHLDA1 PIGK PIK3R1 PIP5K1C PITPNA PKIA PLAAT5 PLAG1 PLCL1 PLEKHA6 PLEKHB2 PLEKHG1 PLPP6 PLS3 POFUT1 POLK POU2F1 POU3F4 PPARGC1A PPIL1 PPM1B PPM1E PPP1CB PPP1R12B PPP1R2 PPP1R3A PPP1R9A PPP2R2A PPP2R3A PPP3CA PPP5C PPT1 PPTC7 PRDM5 PRELID3B PRKAA1 PRKACB PRKCB PRKD1 PRLR PROX1 PRP4K PRPF38B PRPF40A PRR16 PRRC2B PRRG1 PRRG4 PRRT1 PRRX1 PSAP PSD3 PSMD9 PTBP2 PTBP3 PTCD3 PTEN PTP4A1 PTP4A2 PTPN1 PTPN13 PTPN14 PTPRJ PTPRR PURA PUS7 PWWP2A PYROXD1 QKI QSER1 RAB11A RAB18 RAB1A RAB3IP RAB6A RABIF RAI2 RALB RALGAPB RANBP9 RAP1B RAP2A RAP2B RAP2C RAPH1 RASA1 RASSF5 RAVER2 RBM47 RBMS1 RBMS3 RCC2 RCHY1 RCOR1 RDH10 REPS2 RER1 RERG RFX3 RFX7 RGMA RGS4 RHOA RICTOR RIMKLB RIMS1 RLF RLIM RMDN1 RNF11 RNF144A RNF145 RNF185 RNF2 RNF44 RNGTT RP2 RPA1 RPE RPRD2 RPS6KA1 RPS6KA3 RSBN1L RSPO2 RUBCN RUNX1T1 RYBP SACM1L SACS SALL1 SAMD4A SAR1B SATB1 SC5D SCAF11 SCAMP1 SCARB2 SCD SCN2A SCN3A SCRN3 SDC2 SDHC SEC14L2 SEC22A SEC24B SEC62 SELENOH SELENOI SEMA6A SEMA6D SEPHS1 SESTD1 SET SF3A3 SGK1 SGMS1 SGPP1 SH3BGRL2 SH3PXD2A SH3RF1 SHANK2 SHOC2 SHTN1 SIAH1 SINHCAF SLAIN2 SLC16A1 SLC1A2 SLC22A23 SLC25A32 SLC25A33 SLC30A6 SLC30A7 SLC38A2 SLC39A12 SLC39A8 SLC39A9 SLC4A4 SLC4A5 SLC4A7 SLC5A3 SLC7A11 SLC8A1 SLK SMAD2 SMAD4 SMARCA2 SMARCA5 SMARCC1 SMARCD2 SMG1 SMG7 SMOC2 SNX1 SNX13 SNX14 SNX16 SNX18 SNX27 SNX30 SON SOS1 SOX11 SOX21 SOX6 SP1 SPAG6 SPAG9 SPATA13 SPICE1 SPIRE1 SPO11 SPRY3 SPTBN4 SPTSSB SREK1IP1 SRI SRPK2 SRRM2 SRSF1 SRSF2 SS18L1 SSH2 ST8SIA2 STAC STC1 STC2 STK10 STK26 SULF1 SUMO1 SUV39H1 SWAP70 SYNCRIP SYNGAP1 SYNJ1 SYT17 TAB3 TAF4B TAOK1 TARDBP TASOR2 TBL1XR1 TCF4 TEAD1 TECRL TENT4B TET2 TFEC TGFBR1 TGIF2 TGOLN2 THAP6 TIA1 TLK2 TLL1 TLL2 TM9SF3 TMED5 TMED7 TMEFF1 TMEM106B TMEM123 TMEM236 TMEM67 TMPO TMPRSS15 TNC TNFRSF19 TNKS TNPO2 TP53BP1 TPM3 TRAF3 TRHDE TRIM2 TRIM33 TRIM36 TRIO TRIP12 TRMT11 TRMT13 TRMT9B TRPM3 TRPS1 TSC22D1 TSC22D3 TSGA10 TSPAN7 TTC14 TTC9 TTN TTPAL TWSG1 TXNDC12 TYW3 UBAP2L UBASH3B UBE2B UBE2D3 UBE2E3 UBE2J1 UBE2N UBE4B UBFD1 UBN2 UFM1 UHMK1 ULK2 USP33 VAMP1 VAMP3 VANGL1 VANGL2 VASH2 VCAN VEZT VGLL3 VPREB1 VPS53 WAC WASHC4 WDFY3 WDR37 WEE1 WNK3 WNT5A WRN WTAP WWC2 XIRP2 XPO1 XRCC5 XRN2 YAP1 YES1 YIPF6 YTHDF3 YWHAG YY1 ZBTB1 ZBTB18 ZBTB34 ZBTB39 ZBTB44 ZBTB8A ZC3H12C ZC3H15 ZC3H6 ZCCHC8 ZDHHC13 ZEB1 ZFAND6 ZFHX3 ZFHX4 ZFP3 ZFP36L2 ZFP91 ZFR2 ZFX ZKSCAN1 ZKSCAN3 ZMAT3 ZMIZ1 ZMPSTE24 ZMYM2 ZMYM4 ZMYND11 ZNF112 ZNF148 ZNF207 ZNF24 ZNF250 ZNF280D ZNF292 ZNF3 ZNF365 ZNF385A ZNF449 ZNF536 ZNF555 ZNF608 ZNF609 ZNF680 ZNHIT6 ZNRF1 ZSWIM5 ZZZ3
Column: 41598_2020_64569_MOESM1_ESM.xlsx-Sheet1-Gene_Symbol
Caption: Overall **1**  Supplementary information 1

Paper: PMC7200710
